Gene lists read by software from the paper's tables and supplementary files (Rummagene). Names were converted to human gene symbols, whatever the organism studied; row order is not kept.

Genes (6): SMN1, CD34, EGR1, BCL2, CD99, STAT6
Column: 13000_2014_Article_224.nxml--Unnamed_0
Caption: Twenty-eight cases were selected from the (referral) files of the authors between 0**1**  Details of used antibodiesSTAT6EGR1CD34CD99EMASMAS-100Bcl-2

Paper: PMC4264260
